Paper: PMC6848216
Source: Rummagene, which extracts columns of genes from supplementary tables. Genes are given as human symbols even where the study used another organism, and not in the table's order.

Column: 41598_2019_52946_MOESM2_ESM.xlsx-336_DEGs-Unnamed_1
Caption: cells on each day of differentiation. As shown in Fig. 2A,D, a total of **1**  Supplementary Data 1
Genes (237): TMEM132D, RGCC, PLCXD2, IL31RA, DNASE1, GPR176, PTPRK, MEOX2, XG, ALCAM, ACVRL1, EML5, BLOC1S3, LUM, PRDM1, GALNT15, KCNQ1, MMP17, LAD1, VAV2, MKX, HAPLN1, EPPK1, EGFL6, TOX, SNX10, TRHDE, CD200R1, ELAPOR2, MFAP5, COL14A1, C1QTNF12, MYOCD, METRN, TGM4, CLDN1, SORCS1, COL16A1, MAF, BTBD6, TTC8, THBD, LHX9, POU3F3, SPRR2G, NUDT1, FAM110C, TENM2, NGEF, MDK, PTPRQ, KCNIP1, CCDC85A, ABCB5, APCDD1, NAE1, ESM1, FGF19, CALHM6, CD24, PLAC9, IL12B, ITGA1, KCNA6, CAPN5, TRPM2, FBN2, PLSCR1, NRN1, CPLX1, C1QTNF5, TBX4, TAL1, SLC24A4, ARHGAP25, AFF3, GPR37, NEGR1, ANKS1B, ECM2, RNF182, PVALB, LMO1, GALNT13, ABCC4, SEMA4D, CRISPLD2, C1R, TMEM215, TPH2, AHNAK2, CHST8, SMOC1, DENND2D, GREM2, TBX2, CCK, PRSS12, AGRN, RIN3, PTGFR, PEAR1, EMB, PTPRB, LGI3, ABCB11, ALDH1A3, NRG1, SLC2A5, TMEM107, PITX2, SLIT3, CHRNA7, DKK3, PPP1R3C, CTNNAL1, TRPV3, PAX3, MAN2B2, PRRX1, KCNQ2, DHRS13, MAOA, LRRK1, PPFIA2, ENPP2, TBX18, GLIS1, EMILIN3, CDKN2B, COL11A1, ST8SIA5, PTPRO, CNTN4, IRX5, PGR, MPP7, LMX1A, COL6A3, VSNL1, IL33R, NPL, TMEM119, FOXG1, DAGLA, BST1, ABCA13, COL9A2, TBXA2R, NFIB, DSG4, SVEP1, ABCC9, BGLAP, BMPER, SEMA6A, ADRA1B, WDR86, RALYL, GALNT18, PRRX2, COMTD1, GKN2, TRMT9B, CCDC177, GRK5, DNER, PTPN5, PDGFA, DIO2, DRD5, TBX1, LIMD2, ITGB5, KDR, MAP2, COMP, GHSR, BMP6, PDZRN4, TMEM169, FAM20A, PTHLH, SLC8A3, BARX1, MRTO4, ECSCR, SERPINB10, FLT4, SOX7, SLC6A7, ABI3BP, DAB2, CXCL14, DPP6, HKDC1, PTN, EPN3, ADGRA1, ELN, FBN3, ANKRD9, MMP27, PLPPR1, CEBPA, DISP3, PECR, NOXO1, FIBIN, KRTAP10-4, MANSC1, LIPC, SYK, PLVAP, CLSTN2, LRRC4C, FABP5, MDFI, HOXA10, LHX2, LACTBL1, AGTR2, ADCYAP1, KLHL30, STMN2, TRIM66, HOPX, GAP43, GAB3, LMX1B, F3, AADACL2, SLC24A2, KBTBD11, ASPA, COL21A1, FOXS1

Column: 41598_2019_52946_MOESM3_ESM.xlsx-840_DEGs-Unnamed_1
Caption: |fold-change| ≥ 4 during differentiation (day 0 vs day 1, day 1 vs day **2**)  Supplementary Data 2
Genes (620): IGSF21, CA6, TNNT3, POSTN, ADGRL4, CACNA1B, SHE, ATP2A3, EPS8, CLEC3B, FGF16, MYLK, CILP, COL8A1, DENND5B, TRPC4, PLAC9, CIMAP3, LSMEM1, UMODL1, S100A1, NDC80, RGS22, FANCE, THBS2, ELN, GAS6, MAP3K7CL, LRRC56, DHFR, COL25A1, ADPRHL1, PHGDH, CAPN3, GALNT9, TRDN, BUB1, XKRX, PPP1R17, CDH11, COL20A1, AGBL1, FAM20C, MYH15, C3, ACTC1, ARHGAP40, TNFAIP2, PACSIN3, MYOT, CKMT1A, COL14A1, ABCC8, HMMR, ADAM19, MYOM3, ANO6, LOX, TRPA1, TNNC1, KLHL38, PCDH15, UBE2C, TNN, TMEM196, CSTA, KIF18B, TSHB, DEPTOR, HNMT, SLN, TNNT2, HJURP, SHANK2, RRM2, GJA5, NMU, GJD4, TFCP2L1, FGL2, ADH1C, DNTT, FANCA, BDNF, GDF7, MB, MYBPH, SMIM5, DGKI, ERBB4, GDPD5, FBXO40, GINS2, APOBEC2, ACTN2, ENHO, DUT, FGFBP1, AKR1D1, LHX8, CAMK4, STEAP3, ECSCR, HSD17B2, CCN5, LRRC17, ANOS1, PIF1, FGG, SEMA5A, ATP2A1, CEP55, NEB, MDGA2, MYL1, NT5C1A, FANCL, CRISP2, MPL, ALS2CL, NKAIN4, VWA5A, ABI3BP, CP, KNL1, PLEK, CDO1, MYADML2, MYO16, JPH2, TMEM132B, POPDC2, DPF3, CBLN1, P2RX7, PLG, ERCC6L, ITGA7, CCDC85A, VNN1, BRINP2, LIPI, HAUS3, APOD, PRKAG3, NPPB, ALDH1L2, OBSCN, LACC1, CENPA, GTSE1, SLC46A3, WDHD1, SCN3A, GABRG1, NEFM, ASAH2, ELF3, TRIM67, APELA, TAAR1, CWH43, COMP, UMOD, MYL3, SYTL5, LGALS3, SLC9A3, BDKRB1, ATP2B2, APOB, SPAG5, KCNE2, TMEM61, CDCA7, CNMD, CYP3A4, MYH7B, SHC3, IL1RAPL2, PHEX, CHTF8, PPFIA2, AFAP1L1, DLGAP5, EGF, UNG, RGS5, ANO2, CMYA5, ACE, INSYN2A, CADPS2, TNFSF13B, DSCAM, RUSC2, SLC6A6, TNNI3K, ROBO3, COL13A1, AQP8, TSPAN15, RASL10B, ARTN, CACNG1, SLC2A9, P2RY11, REEP1, RYR2, EEF1A2, SYT7, DEPDC1B, HIC1, LMOD2, MYL2, LDB3, MAP7D2, ECM2, NEIL3, ZBBX, GPRC5C, PTCHD4, ATP1B4, MMP13, CACNA1S, IL15, CPED1, TIMP3, NEXN, RGS4, MC5R, SOX3, B3GNT5, FAM13C, LY6E, CYSLTR1, CAMK2A, CACNG4, MCM5, KCNJ11, GPR37L1, HELLS, ANKLE1, DES, SHCBP1, CSMD3, CDC6, MIOX, TBC1D30, UTS2R, DCX, CHGB, CDH20, TNNI2, DUSP26, MGAT5B, FADS2, DRD4, RIPK4, ITGB3BP, ITGBL1, MCTP1, CCR10, TMOD1, SH3BGRL2, E2F8, WFDC1, ATP7B, PLA1A, CDC20, FHL2, INSIG1, SRCIN1, MBL2, MYOM1, ALDH1A2, ST8SIA2, MKX, ASB2, IGFBP2, R3HDML, ABRA, AURKA, KCNH5, TAT, ADRA1D, PHYHIPL, CNN1, SSTR2, HSPB2, A2M, CAB39L, NRAP, INSC, CYP21A2, GALNT14, EPHA1, SPC25, RAPGEF5, LRRN1, NOX1, BCAS1, LRRC2, CKM, TP63, RS1, PTPRQ, CEMIP, ACAN, CCDC141, LMOD3, GRM5, HPGD, SLC4A4, PPP4R4, KCNJ4, CAPN13, COL4A1, LPAR1, SORBS2, TEKT1, TNNC2, CDH4, GALNT17, CLIC5, SPHKAP, TF, BATF3, SPAG17, HYLS1, NUF2, DTNA, C1QTNF2, LYPD6, ADCY8, PODXL, TMOD2, RHBDL3, NRIP3, MEF2B, TRIM55, ACHE, LIPG, DCLK3, CORO6, ASB18, CRH, MYL10, ASB12, TUSC3, CENPL, GPR139, ANKK1, DNA2, PRIMA1, CDH17, RBFOX1, ARHGEF9, LOXL4, CASQ2, P2RX1, SLC1A6, VIPR2, DLG2, TNFSF4, IRF6, FGF13, OSTN, PLSCR5, PRKACA, LAMA4, NTRK3, DSCC1, CDK1, RAB38, RBP1, SLC38A4, RASL12, AICDA, KCNJ2, NTN1, HMGB2, MYLK4, RANBP17, CDCA3, COL21A1, PTPRR, PAPPA, ADAMTSL2, IL7, GRIA1, CCNE2, ARHGAP19, KLHL40, AMPD1, TNNI1, NEK2, ITGB5, SLC22A2, SLC25A48, HHATL, PODN, TFAP2C, PPP1R3A, ASB15, DTL, PCDHB15, MUSK, NRG3, DIXDC1, LOXL2, FABP1, GCNA, GSG1L2, GINS1, TENM4, ITIH5, LVRN, CSRP3, GCNT1, HORMAD2, TEK, SPI1, ANK3, OGN, TDRD1, CD86, ENOX1, PIK3R6, HBEGF, MEF2C, CDT1, CHEK1, OSGIN1, FGFR4, DIO2, LRRTM4, PROC, ANO1, SLC10A4, LRRC75B, KIF2C, USP13, SEMA3B, ACTA1, MYBPC2, FABP3, KIF15, CPS1, DHRS7C, BRINP1, ACE2, TTR, NCF4, SLC22A13, RASSF7, DNAH9, CARNS1, FLT1, MCOLN2, UNC45B, PLK1, GPM6A, ABLIM3, PENK, KCNIP1, SLC60A1, OVCH2, ACSBG2, SPTB, INHBA, FDX2, GGT5, ASPN, APOA1, IL1R2, LURAP1L, KLF15, DPT, SH3BGR, CALCR, CKAP2, CRYAB, NKD1, PLPP4, GABRB2, GPNMB, SLBP, ITIH2, SRPK3, DKK1, RASEF, SOX7, BARD1, HYDIN, KLHL31, TCEA3, TXLNB, COL19A1, GAL3ST1, KIFC1, GPHB5, MYOM2, HTR2B, PLXNA2, EDIL3, ACTG2, BUB1B, PADI3, SCN9A, SLC1A7, CHST4, VSTM2A, BIRC7, EXO1, SMPX, KIF11, CHRDL1, CDC7, LCN8, SLITRK6, ADORA1, TMEM182, DRC12, COCH, ITGB6, MYBPC3, MYOZ1, MYBPC1, ANLN, HNF4A, BORA, BTBD17, XIRP1, SSPN, AKAP6, AQP9, LRRC72, GRIK3, SLC7A2, MKI67, SYT13, TRIM66, CACNA1D, MCM10, WEE2, DPP10, PFKM, RACGAP1, SARM1, WSCD2, POLR3G, TCP11, FIBIN, ANKRD1, SLC38A3, TOP2A, TMEM52, LUM, SLC25A40, ZFPM2, DBH, DCTD, ORC1, MAL, KCNB2, SARDH, CSRP2, LRRC39, OBSL1, OCSTAMP, COL4A2, MYH13, PRKAA2, EGR3, SH3TC1, MTBP, MLANA, BRCA1, KLHL41, COLEC11, SEPTIN4, FBXO32, ELFN2, FAM180A, NHSL2, CHRNB4, STX11, KBTBD12, MELK, GABRA2, NCAPG, CD200R1L, TYMS, PTPRT, SPTBN5, FAM20A, CAV3, IMPG2, SHH, PGF, PPFIBP2, FAH, NALF1, TUBAL3, SMC2, PLCH1, FOXM1, GPT2, WIPF3, PPP1R1C, KCNK13, RCSD1, UCHL1, IP6K3, SOD3, MBP, ERBB3, ATP8A2, GRIN2B
